Gene lists read by software from the paper's tables and supplementary files (Rummagene). Names were converted to human gene symbols, whatever the organism studied; row order is not kept.

Genes (36): APLP1 APP BCAN CADM3 CHGA CHL1 CLEC3B CLSTN1 CNTN1 CPE CRTAC1 ECM1 EPHA4 FAM3C GM2A KLK6 LCAT LRRC4B LUM MCAM NELL2 NEO1 NPC2 NPTX1 NPTXR NRCAM NTM OGN OPCML PAM PCOLCE SEMA7A SERPINI1 SIRPA SPARCL1 THY1
Column: 12974_2022_2439_MOESM9_ESM.xlsx-Table_S3-Unnamed_1
Caption: identifying differentially expressed proteins between patients with JE and the control patients. We quantified 37**9**  Additional file 9: Table S3. Downregulated proteins related with JE

Genes (36): ALDOA ALDOC B4GAT1 CDH2 CHGA CHGB CLEC3B CRP CST3 CTSD CTSL DAG1 DCD DSP ECM1 EPHA4 FAM3C GAPDH GM2A LCAT LDHB LRRC4B NEGR1 NPC2 NPTX1 NPTXR OGN OPCML PEBP1 PIK3IP1 PKM PRNP SERPINI1 SOD1 TIMP1 UBA52
Column: 12974_2022_2439_MOESM11_ESM.xlsx-Table_S5-Unnamed_1
Caption: 40 were downregulated in the JE2 group (Additional file 10: Table S4, Additional file **11**)  Additional file 11: Table S5. Downregulated proteins in JE2 comparing with JE1

Genes (40): A1BG ACTA1 AHSG APCS C1QA C2 C4BPA C5 C6 C8A C8B CA1 CAT CFH COL6A1 CP DNAAF1 F12 GPX3 GULP1 HBA1 HBB HP HRG ITIH1 ITIH2 ITIH3 ITIH4 LBP LOC102724971 LUM MYH9 NUCB1 PGLYRP2 PI16 PLG PLXDC2 PROS1 SAA1 SLC4A1
Column: 12974_2022_2439_MOESM10_ESM.xlsx-Table_S4-Unnamed_1
Caption: which 45 were upregulated and 40 were downregulated in the JE2 group (Additional file **10**)  Additional file 10: Table S4. Upregulated proteins in JE2 comparing with JE1

Genes (15): ACTG1 C1QB C1QC C2 C5 CD14 CHI3L1 FCGBP HBA1 HBB HP IGLL5 ITIH4 JCHAIN SPP1
Column: 12974_2022_2439_MOESM8_ESM.xlsx-Table_S2-Unnamed_1
Caption: proteins had at least 2 unique peptides (Additional file 2: Fig. S2A). Among them, 1**8**  Additional file 8: Table S2. Upregulated proteins related with JE

Paper: PMC8981687
